Gene lists read by software from the paper's tables and supplementary files (Rummagene). Names were converted to human gene symbols, whatever the organism studied; row order is not kept.

Genes (125): SKOR1, NGEF, DYNLT5, KLHL6, MRPS27, CARD19, RUBCNL, MCF2L, NPR2, PCSK7, ARHGAP35, MDGA1, ASTN2, ANKRD30BL, SHROOM3, DAB1, SHISA6, ABL1, CPEB4, QSOX2, TNPO3, MAP4K4, TREM1, MYO5B, ADAM12, SOBP, ZFP64, ADARB2, L1TD1, TRAPPC9, ULK1, SCUBE1, CRISPLD2, LMAN2, DAAM1, CTC1, SPIDR, SYN3, COBL, CAPS2, TMEM71, MPPED1, DTX4, C12orf56, SMYD1, PDE11A, ZNF556, MTSS1, MED12L, NPC1L1, ARPC1A, BAIAP2, MYADM, PTGR2, CEMIP, ASIC1, FECH, LRCH4, PRPSAP1, NYAP2, ZDHHC7, SVOPL, CAMK1D, BOLL, MICU1, CRACD, VAMP2, FBXW8, TESPA1, RPN1, DHX15, TECPR2, HIP1, TRIM37, KBTBD11, TG, RMDN2, KNL1, YBEY, CDKL3, HTR3A, MPRIP, BRSK2, C18orf63, MANSC1, ABCC5, HEATR1, FXN, HTATIP2, IL1RN, TRIM60, CIITA, GAK, RNF24, RNASE2, GLIS3, TSPAN2, RFC2, EIF2AK4, ZNF324, TFPI, NUSAP1, DIAPH1, CACNA2D3, CDK5RAP1, GLCCI1, ADM5, PLXND1, UHRF2, KATNA1, CDA, OR4K14, SLC47A1, ACACB, ADAMTS12, MTHFD1, QTMAN, DCAF5, KBTBD2, IRAK2, PHACTR4, CDH13, HAUS6, PFKP, KHDC3L
Column: 401_2019_2074_MOESM5_ESM.xlsx-T_S5_DMPs_meta-analysis-Unnamed_3
Caption: Supplementary file5 (XLSX 34 kb)

Genes (92): IQCE, INPP5A, CDH23, SDK1, MCAT, SARDH, ARSG, SLC35B4, ZNF594, NAV3, LCE4A, DAGLB, BRSK2, TBC1D14, DOCK4, HIVEP2, RFPL4B, FKRP, PRX, TECTA, COBL, TSLIG3A, CIZ1, RRP15, RBMXL2, JAK2, DGKI, SMYD4, PCIF1, ESPNL, KHDRBS2, SRP9, KCNAB2, PLGRKT, VWF, HIP1, PDIA5, HTATIP2, ACBD4, KIAA0319, TAB2, NFRKB, QSOX2, QRFP, RUBCNL, SEZ6, CAPS2, EHBP1, GPR156, PON1, HLA-DQB2, LMAN2, COL23A1, TEKT5, DCST1, LTBP3, CYFIP1, IL2RA, ADAMTS16, HTR3D, MOBP, DISC1, APCDD1, QTMAN, ABCC5, GATB, DPP6, CAMK1D, GRM8, SLC24A4, ASIC1, NSMAF, NT5DC3, TCF12, CSTPP1, COLEC11, PRELID3A, SAMD4A, PCBP3, LDHC, TRAPPC9, CAMKMT, PYY, SHROOM3, PLB1, TAFA5, CROCC, NPC1L1, SIK3, CCN4, PRRC2A, TTC7B
Column: 401_2019_2074_MOESM2_ESM.xlsx-T_S2_1_DMPs_cross-region-Unnamed_3
Caption: Supplementary file2 (XLSX 69 kb)

Genes (34): EHBP1, INPP5A, NSMAF, PDIA5, TCF12, KIAA0319, SLC24A4, ADAMTS16, CAMKMT, IL2RA, TECTA, JAK2, TAFA5, KHDRBS2, HTR3D, NPC1L1, HTATIP2, HLA-DQB2, SHROOM3, NFRKB, XKR6, SRP9, CAPS2, TRAPPC9, HIVEP2, SEZ6, TTC7B, DCST1, PLB1, TEKT5, SENP6, DGKI, LMAN2, SMYD4
Column: 401_2019_2074_MOESM2_ESM.xlsx-T_S2_2_DMPs_CRBL-Unnamed_3
Caption: Supplementary file2 (XLSX 69 kb)

Genes (35): INPP5A, HIVEP2, HLA-DQB2, JAK2, PLB1, TCF12, KHDRBS2, NFRKB, RUBCNL, TECTA, EHBP1, SMYD4, IDO2, KIAA0319, TTC7B, PCIF1, PDIA5, TAB2, CAMKMT, SHROOM3, CIZ1, ESPNL, DCST1, QRFP, QSOX2, HTATIP2, PRX, NPC1L1, TEKT5, CROCC, SLC24A4, TRAPPC9, CAPS2, IL2RA, LMAN2
Column: 401_2019_2074_MOESM2_ESM.xlsx-T_S2_3_DMPs_FL-Unnamed_3
Caption: Supplementary file2 (XLSX 69 kb)

Genes (50): DCST1, CAMKMT, QTMAN, GATB, TRAPPC9, SLC24A4, TTC7B, TSLIG3A, PDIA5, SHROOM3, INPP5A, NPC1L1, CIZ1, RUBCNL, SEZ6, ANGPT1, PLGRKT, TAB2, KIAA0319, TCF12, HIVEP2, GRM8, CROCC, NFRKB, JAK2, QSOX2, DOCK4, C9orf57, GADD45G, TECTA, NDC1, CYFIP1, TAFA5, HTATIP2, VWF, LCE4A, ESPNL, TEKT5, KHDRBS2, CDH23, ASIC1, PLB1, LMAN2, LTBP3, ABCC5, HLA-DQB2, SMYD4, EHBP1, IL2RA, CAPS2
Column: 401_2019_2074_MOESM2_ESM.xlsx-T_S2_4_DMPs_OL-Unnamed_3
Caption: Supplementary file2 (XLSX 69 kb)

Genes (12): TCF12, DGKI, TRAPPC9, MOBP, XKR6, COBL, TTC7B, INPP5A, DAGLB, PLB1, DPP6, ASIC1
Column: 401_2019_Article_2074.nxml--Gene_symbol
Caption: CpGs for each of the MSA subtype-associated modules are shown in Tables 3 and **4**  Highly interconnected CpGs in co-methylation modules exclusively associated with one of the MSA pathological subtypescg00566635RPRMLASS1SLC12A8MIR208BZSWIM7C16orf38SKIcg10341355DYSFMIR4534INPP5AEPHB2ASPRV1RGS3FOXK1cg04976746TPM1LOC145663FAR1TP73ORMDL2GPR124DTX4MIXL1FLJ43390cg12059180SPTA1SYN3RPS18CSDE1ERBB2TTLL3ABCC2C1orf86cg22674699PSAPSETD1AKNOP1ANKRD7ZNF521NUCKS1FAM190BAMFR

Genes (35): TP73, RPS18, DYSF, FAAP20, NUCKS1, SYN3, CCSER2, PTX4, ZNF521, ASPRV1, KNOP1, SPTA1, ADGRA2, EPHB2, INPP5A, SKI, ORMDL2, SETD1A, AMFR, PSAP, DTX4, FOXK1, CSDE1, SLC12A8, RGS3, TPM1, ABCC2, MIXL1, TTLL3, ERBB2, RPRML, ANKRD7, FAR1, ASS1, ZSWIM7
Column: 401_2019_Article_2074.nxml--CpGs

Genes (33): P2RX1, DENND4C, SDC2, SNAI2, NCBP1, AMPD2, ACIN1, MMP9, SERTAD2, TMEM154, NANP, WDR62, KBTBD6, POLI, KLF6, MED13, MT3, PROCR, CSF1, NKX3-1, UBE2D1, CHD7, PDHX, EIF4H, CAV1, MEPCE, ST7, DTNA, SPATA4, VPS4A, FRMD4A, MPV17L2, NAALADL2
Column: 401_2019_Article_2074.nxml--Module_1

Paper: PMC6942018
